Gene lists read by software from the paper's tables and supplementary files (Rummagene). Names were converted to human gene symbols, whatever the organism studied; row order is not kept.

Genes (8): C12orf57, C2, C3, C4A, C5, C6, C7, C9
Column: 41467_2024_51495_MOESM4_ESM.xlsx-Figure_S23-Unnamed_2; 41467_2024_51495_MOESM4_ESM.xlsx-Figure_S24-Unnamed_2

Paper: PMC11322526
